Source: Rummagene, which extracts columns of genes from supplementary tables. Genes are given as human symbols even where the study used another organism, and not in the table's order.

Genes (8): MMP2 CXCL8 IL6 CCL2 MMP9 VEGFA MMP1 MMP10
Column: 41598_2021_Article_91682.nxml--A
Caption: these factors in response to PLNC8 αβ was more evident at 6 h (Table **3**)  Differential release of cytokines and growth factors by keratinocytes in response to PLNC8 αβPLNC8 αβ (µM)Protein (pg/ml)IL-6CXCL8IL-1RAMMP1MMP2MMP9MMP10MCP1GM-CSFVEGFPDGF-AA

Paper: PMC8206081
